Paper: PMC12575848
Gene lists read by software from the paper's tables and supplementary files (Rummagene). Names were converted to human gene symbols, whatever the organism studied; row order is not kept.

Column: 41598_2025_21947_MOESM1_ESM.docx-3-hTFtarget
Genes (154): AR, ARNT, ATF2, ATF3, BACH1, BACH2, BCL11A, BCL6, BCOR, BHLHE40, BRCA1, BRD2, BRD3, BRD4, CBFB, CBX3, CBX8, CDK8, CDK9, CEBPA, CEBPB, CEBPD, CHD1, CREBBP, CTBP2, CTCF, DDX5, E2F1, E2F4, E2F6, EBF1, EGR1, ELF1, EP300, ERG, ESR1, ETS1, FLI1, FOS, FOSL1, FOSL2, FOXA1, FOXA2, FOXH1, FOXM1, FOXP1, GATA1, GATA2, GATA4, GATA6, GLIS1, GTF2I, HDAC1, HDAC2, HDAC6, HEY1, HIF1A, HNF4A, IRF1, IRF2, IRF4, JUN, JUNB, JUND, KDM4A, KDM4C, KDM5B, KLF1, KLF4, KLF5, KMT2A, LMNB1, LMO2, MAFK, MAX, MAZ, MBD3, MED1, MED12, MEF2A, MITF, MTA3, MXI1, MYB, MYC, MYH11, NANOG, NCOR1, NFE2, NFE2L2, NFIC, NOTCH1, NR2C2, NR2F2, ONECUT1, PAX5, PHF8, PML, POLR2A, PRDM1, RAD21, RARA, RBBP5, RBCK1, RCOR1, RELA, REST, RNF2, RUNX1, RUNX3, RYBP, SAP30, SFMBT1, SIN3A, SMAD1, SMAD3, SMARCA4, SMARCB1, SMARCC1, SMARCC2, SMC1A, SMC3, SNAI2, SP1, SPI1, SPIB, SRC, SRF, STAG1, STAT1, STAT3, SUMO2, SUZ12, TAF1, TAF3, TAL1, TBL1X, TCF12, TCF21, TCF3, TCF7L2, TEAD4, TFAP2A, TFAP2C, TP53, TRIM28, UBTF, USF1, WDR5, YY1, ZBTB7A, ZEB1, ZNF263, ZNF384

Column: 41598_2025_21947_MOESM1_ESM.docx-3-KnockTF
Genes (95): AR, ARNT, CIZ1, CREB1, ELK1, EWSR1, FOSL1, FOXM1, FOXO1, FOXO3, FOXP1, FUBP1, FUBP3, FUS, GATA1, GTF2B, GTF2F1, HDAC8, HIC1, HINFP, HMBOX1, HMGA1, HMGN1, HMGN2, HNRNPUL1, HOXA1, HOXB9, ID1, ILF2, IRF4, JUN, JUND, LDB1, MAF, MARK2, MECP2, MTA2, NFATC3, NFYB, NKRF, NONO, NR2F2, NSD2, PAN2, PCBP1, PRPF4, PSIP1, PTBP1, PTEN, RBM15, RBM17, RBM22, RBM25, RBM39, RELB, RFX5, RNF2, SAFB2, SIX4, SMAD5, SMARCA4, SOX17, SP1, SRSF7, SRSF9, STAT1, STAT2, STAT3, SUB1, SYNCRIP, TAF15, TARDBP, TBL1XR1, TEAD2, TEAD4, TFAP2C, THAP1, TLE2, TP53, TP63, TRIM28, U2AF1, U2AF2, UBTF, USF1, USF2, XRCC5, YBX3, ZBTB33, ZC3H11A, ZNF143, ZNF384, ZNF622, ZNF85, ZNF91

Column: 41598_2025_21947_MOESM1_ESM.docx-3-ENCODE
Genes (101): ARID3A, ATF3, BACH1, BCLAF1, BHLHE40, BRCA1, CBX3, CBX8, CCNT2, CEBPB, CHD1, CHD2, CHD4, CHD7, CTBP2, CTCF, CUX1, E2F4, E2F6, EBF1, EGR1, ELF1, ELK1, EP300, ETS1, EZH2, FOS, FOSL1, FOSL2, GABPA, GATA1, GTF2B, GTF2F1, H2AZ1, HCFC1, HDAC1, HDAC2, HDAC6, HMGN3, IKZF1, IRF1, JUN, JUND, KAT2B, KDM4A, KDM5B, MAFF, MAFK, MAX, MAZ, MTA3, MXI1, MYC, NCOR1, NELFE, NR2F2, NRF1, PAX5, PHF8, PML, POLR2A, POU2F2, RAD21, RBBP5, RCOR1, RELA, REST, RFX5, RNF2, RUNX3, SAP30, SETDB1, SIN3A, SMARCB1, SMC3, STAT1, STAT5A, SUZ12, TAF1, TAL1, TBL1XR1, TBP, TCF12, TCF3, TCF7L2, TEAD4, TFAP2C, TRIM28, UBTF, USF1, USF2, WRNIP1, YY1, ZBTB7A, ZC3H11A, ZEB1, ZKSCAN1, ZMIZ1, ZNF143, ZNF263, ZNF384

Column: 41598_2025_21947_MOESM1_ESM.docx-3-ChIP_Atlas
Genes (383): AFF1, AHDC1, AR, ARID1A, ARID2, ARID4A, ARID4B, ARID5B, ASCL1, ASCL2, ATF3, ATF4, BACH1, BAHCC1, BATF, BCL11B, BCL6, BCOR, BCORL1, BHLHE40, BMI1, BRD2, BRD3, BRD4, BRD7, BRD9, BRPF3, CCNT2, CDK8, CDK9, CDKN1B, CDYL2, CHD1, CIC, CNOT3, CPSF2, CREB1, CREBBP, CRTC2, CTCF, CTCFL, CUX1, CXXC5, DLX5, DLX6, DPF2, DTL, DZIP1, E2F1, E2F6, EBF1, EGR1, ELF1, ELF3, EMSY, EP300, ERG, ESR1, ETS1, ETV5, ETV6, EZH2, FLI1, FOS, FOSL1, FOSL2, FOXA1, FOXA2, FOXA3, FOXH1, FOXO1, FOXP1, FOXP4, FUBP1, GABPA, GABPB1, GATA1, GATA2, GATA3, GATAD1, GATAD2B, GLIS1, GLIS2, GRHL3, HDAC1, HDAC2, HES4, HHEX, HIC1, HIC2, HIVEP1, HMG20A, HMGN3, HMGXB3, HNF4A, HNRNPC, HNRNPLL, HOXA3, IKZF1, IKZF2, IKZF5, ING2, ING5, INSR, INTS12, INTS3, INTS5, IRF1, IRF2, IRF9, ISL2, JADE3, JARID2, JRK, JUN, JUNB, JUND, KAT6A, KAT6B, KDM1A, KDM2A, KDM2B, KDM4A, KDM5B, KLF1, KLF10, KLF12, KLF14, KLF16, KLF3, KLF5, KLF8, KMT2A, KMT2B, KMT2D, L3MBTL2, LARP7, LBX2, LCOR, LCORL, LIN54, LMNA, MAFG, MAFK, MAX, MAZ, MBD3, MBD4, MEAF6, MED1, MED12, MED26, MEIS2, MEN1, MIER3, MIXL1, MNX1, MTA1, MTOR, MYC, MYCN, MYOCD, MYOD1, NABP2, NANOG, NCBP1, NELFA, NELFCD, NELFE, NFE2, NFE2L2, NFIA, NFIL3, NFKBIZ, NPM1, NR2F6, NR3C1, NRF1, NRL, NUTM1, ONECUT1, ONECUT2, PATZ1, PAX5, PBRM1, PGR, PHF21A, PHF5A, PHF8, PHIP, PITX1, PLSCR1, POGZ, POLR2C, POU2F1, PRDM10, PROSER1, QSER1, RAD21, RAG2, RBBP5, RBBP7, RBFOX2, RBL1, RBMX, RBPJ, RELA, RERE, REST, RFX1, RFXAP, RNF2, RORC, RREB1, RUNX1, RUNX1T1, RUNX2, RUVBL2, RXRA, RXRB, SAP130, SCRT2, SIN3A, SKP2, SLC30A9, SMAD3, SMAD4, SMAD5, SMARCA4, SMARCB1, SMARCC1, SMARCC2, SMC1A, SMC3, SNAI2, SOX13, SOX5, SP1, SP5, SP7, SPEN, SPI1, SRF, SS18, SS18L1, STAG1, STAG2, STAT1, STAT2, STAT3, SUMO2, SUPT5H, SUZ12, TAF1, TAF9B, TBP, TBX21, TBX3, TCF12, TCF25, TCF3, TCF7, TCF7L2, TEAD1, TET2, TFAP2A, TFAP2C, TFAP4, TFDP1, TFDP2, TFEB, TGIF2, THAP12, TIGD3, TIGD6, TOX4, TRIM25, TRIM28, UBP1, UBTF, USF1, USP7, VEZF1, WAS, WDR5, YWHAZ, YY1, ZBED4, ZBTB20, ZBTB25, ZBTB26, ZBTB33, ZBTB38, ZBTB42, ZBTB43, ZBTB48, ZBTB7A, ZFHX2, ZFP2, ZFP37, ZFP69B, ZFP82, ZFP91, ZFX, ZFY, ZGPAT, ZHX2, ZHX3, ZIC2, ZMAT3, ZMYM2, ZMYND8, ZNF12, ZNF124, ZNF148, ZNF189, ZNF2, ZNF205, ZNF219, ZNF221, ZNF225, ZNF230, ZNF232, ZNF25, ZNF280D, ZNF296, ZNF30, ZNF316, ZNF317, ZNF333, ZNF335, ZNF33A, ZNF33B, ZNF341, ZNF350, ZNF394, ZNF414, ZNF430, ZNF431, ZNF432, ZNF441, ZNF446, ZNF460, ZNF485, ZNF501, ZNF503, ZNF511, ZNF556, ZNF572, ZNF574, ZNF580, ZNF598, ZNF600, ZNF605, ZNF607, ZNF608, ZNF609, ZNF614, ZNF615, ZNF629, ZNF646, ZNF692, ZNF703, ZNF709, ZNF71, ZNF710, ZNF711, ZNF737, ZNF772, ZNF776, ZNF777, ZNF782, ZNF784, ZNF800, ZNF816, ZNF839, ZNF865, ZNF883, ZNF891, ZSCAN21, ZSCAN22, ZSCAN9, ZXDB

Column: 41598_2025_21947_MOESM1_ESM.docx-3-intersection
Genes (10): FOSL1, GATA1, JUN, JUND, RNF2, STAT1, TFAP2C, TRIM28, UBTF, USF1
